Gene lists read by software from the paper's tables and supplementary files (Rummagene). Names were converted to human gene symbols, whatever the organism studied; row order is not kept.

Genes (38): GPX3, LGALS3, TIMP2, LGALS1, FBLN1, FBLN5, CLEC11A, SERPINF1, LAMB2, LAMA2, IGFBP4, NID2, FSTL1, MMP2, FBN1, LTBP2, EMILIN1, CHI3L1, CPA4, CFL2, APOE, TWSG1, IGFBP5, THBS2, ANGPTL2, MIF, COL6A2, ECM1, PXDN, COL12A1, PRELP, LOXL2, NID1, DCN, EDIL3, LAMC1, CST3, CSF1
Column: 41467_2020_14344_MOESM4_ESM.xlsx-Sheet1-Unnamed_1
Caption: The majority of the 10**2**  Supplementary Data 2

Genes (90): STC2, IGFBP3, TIMP1, SERPINE1, FBN1, OLFML3, PTX3, GRN, PSAP, SERPINH1, LAMA2, FBLN1, CSF1, GPX3, HSPG2, PXDN, SPARC, EDIL3, TIMP2, MMP2, COL1A2, HMCN1, LTBP2, PZP, FN1, FBLN5, MASP1, MFGE8, ECM1, A2M, IGFBP4, DCN, VCAN, MIF, LAMB1, WDR1, SERPINF1, BGN, LAMA4, IGFBP6, COL5A1, SERPINE2, LUM, SPON2, NID2, TNC, LOX, LTBP1, GAS6, COL6A3, C1R, PLTP, CLEC11A, POSTN, LGALS3, THBS2, HTRA1, COL3A1, IGFBP5, NID1, CPA4, LAMB2, COL1A1, COL6A1, CFL2, PAPPA, DKK3, COL4A2, LGALS1, FSTL1, ANGPTL2, COL6A2, LAMC1, TWSG1, EFEMP2, COL18A1, EMILIN1, CST3, COL12A1, LOXL2, COL16A1, MMP1, PRELP, GSN, CHI3L1, PCOLCE, TFPI, APOE, MMP3, EFEMP1
Column: 41467_2020_14344_MOESM3_ESM.xlsx-Sheet1-Symbol
Caption: The majority of the **1**  Supplementary Data 1

Paper: PMC7048814
